Paper: PMC10361305
Source: Rummagene, which extracts columns of genes from supplementary tables. Genes are given as human symbols even where the study used another organism, and not in the table's order.

Column: Table1.docx-3-Table_S4_Primers_used_for_high_throughput_PCR
Caption: Click here for additional data file
Genes (59): ADAR, APOBEC3F, BST2, C1QA, CD36, CD86, CEBPB, CSF1R, CXCL10, DDX60, DHX58, EIF2AK2, FCGR1A, FOS, GAPDH, GBP5, GUSB, HLA-DQB1, HPRT1, IFI35, IFI44L, IFIH1, IFIT3, IFITM3, IL18, IL1B, IL6R, IRAK1, IRF1, IRF4, IRF7, IRF8, ISG15, ISG20, JAK2, KLF4, LY96, MARCO, MX1, MYC, MYD88, NFKBIA, NOD2, OAS1, PARP9, PDGFA, PML, PYCARD, RELB, RIGI, RSAD2, SIGLEC1, SOCS1, STAT1, STAT2, TAP1, TLR7, TLR9, TRAF6
